Source: Rummagene, which extracts columns of genes from supplementary tables. Genes are given as human symbols even where the study used another organism, and not in the table's order.

Genes (141): SYNPO2L, NACA, NKX2-5, ARNT2, IRF2BPL, ERBB4, CASZ1, BMP2, SLC9B1, KCNH2, KRR1, XPO7, TBX5, KDM3A, HSPG2, ZNF462, PPP2R3A, SLC27A6, WDR1, MEX3C, KCNJ2, OPN1SW, TNFSF12, TTN, CFL2, POLR2A, KIF3C, DPF3, CREB5, BCAT1, CAND2, SORL1, REEP3, PHLDA1, CYTH1, NUCKS1, MTSS1, WIPF1, MYH7, PKP2, HSF2, CAMK2D, PRRX1, AGBL4, GYPC, SIRT1, MYO18B, SNX6, CAV1, HIP1R, PTK2, ZPBP2, FBXO32, MLLT3, MYOCD, THRB, KCNN2, GOPC, GJA5, NUDT3, CEP68, SSPN, SYNE2, XXYLT1, CASQ2, NAV2, REC114, LHX3, RPS2, BEST3, CELA3B, PMVK, ARHGAP10, XPO1, DNAH10, UBE4B, SCMH1, SLC35F1, ZFHX3, GJA1, AKAP6, KCNN3, PAK2, ZNF292, TLE3, MBD5, UST, CDKN1A, SCN10A, PPFIA4, SPATS2L, CUL4A, FBRSL1, KDM1B, HCN4, EPHA3, TBX3, USP3, KCND3, ASAH1, IGF1R, PHLDB2, DGKB, LRIG1, ATXN1, WNT8A, TUBA8, GORAB, GATA4, SLIT3, PITX2, EYA4, YWHAE, KCNJ5, CHRNA1, CGA, GNB4, CDK6, COG5, PRDM8, SLC24A2, FGF5, UACA, PSMB7, ARHGAP26, NME5, GCOM1, GTF2I, CRK, SNRNP27, GOSR2, SUN1, FBN2, EFNA5, SMAD7, NR3C1, HAND2, RBM20, MAPT, REEP1, FRMD4B
Column: suae072_supplementary_data.docx-0-Gene

Paper: PMC11292413
